Paper: PMC8841487
Source: Rummagene, which extracts columns of genes from supplementary tables. Genes are given as human symbols even where the study used another organism, and not in the table's order.

Column: ijgm-15-1349.nxml--Term
Caption: p=0.007 and TRIM28 (HR=1.530, p=0.018) have a significant negative correlation with LICH patient’s outcome (**Table 2**)  The Cox Proportional Hazard Model of TRIMs and Six Tumor-Infiltrating Immune Cells in HCC (TIMER)B_cellCD8_TcellCD4_TcellMacrophageNeutrophilDendriticTRIM6TRIM11TRIM16TRIM18(MID1)TRIM24TRIM28TRIM31TRIM37TRIM45TRIM52TRIM59TRIM66
Genes (13): TRIM11, TRIM15, TRIM16, TRIM22, TRIM24, TRIM28, TRIM31, TRIM37, TRIM45, TRIM52, TRIM59, TRIM6, TRIM66

Column: ijgm-15-1349.nxml--Unnamed_0
Genes (11): TRIM11, TRIM16, TRIM24, TRIM28, TRIM31, TRIM37, TRIM45, TRIM52, TRIM59, TRIM6, TRIM66
